Paper: PMC7582177
Source: Rummagene, which extracts columns of genes from supplementary tables. Genes are given as human symbols even where the study used another organism, and not in the table's order.

Column: 41598_2020_75114_MOESM9_ESM.xlsx-Supp_Table_5a_vHipp_Proteins-Protein_ID
Caption: provide the most accurate quantitation and dynamic range for each lipid species. Supplemental Table **8**  Supplementary information 9
Genes (50): PMM1, GPM6B, SNCA, ANXA7, VBP1, TIMM10B, CHMP1A, ZNF326, ATRX, MAPK8IP3, IDH3A, RPS6, WDR37, PRNP, GNL1, RPRD2, GJA1, KIAA0513, AKAP9, NDUFB8, ZFYVE19, RBM12, GFER, QDPR, ARF3, SLTM, NCOA5, CAPZA2, GANAB, KHDC4, PYGB, SUCLA2, LAP3, SPAG9, CSE1L, ENY2, DNAJA1, S1PR1, ATP1B2, KIF5C, MYL6, PFDN6, SYNPO, CNTN1, RAB10, DGKZ, H1-10, DLD, CTBP2, NDUFB4

Column: 41598_2020_75114_MOESM9_ESM.xlsx-Supp_Table_5b_NAc_Proteins-Protein_ID
Caption: provide the most accurate quantitation and dynamic range for each lipid species. Supplemental Table **8**  Supplementary information 9
Genes (50): SCAF4, HAGH, SV2A, TPM3, HOMER3, EFHD2, POLDIP2, PRDX6, STUB1, ALDH5A1, SLC8A1, CCDC51, ANP32A, RPS9, CSTB, CTBP2, USP14, MSN, CLASP2, XRN2, PPP5C, LEMD3, STK32C, STX12, SNAP25, SPCS2, FAM8A1, EIF3I, ABL2, PPFIA3, GOLPH3, SPAG9, PDHA1, DST, IMPACT, CPLX2, RABEP1, RPRD2, SLC32A1, PURB, LAMTOR1, AP1G1, BAD, U2AF1L4, VCP, GIPC1, WARS1, KHSRP, PPP1R11, AFDN

Column: 41598_2020_75114_MOESM9_ESM.xlsx-Supp_Table_5c_PFC_Proteins-Protein_ID
Caption: provide the most accurate quantitation and dynamic range for each lipid species. Supplemental Table **8**  Supplementary information 9
Genes (68): RBM14, ERBIN, KPNA1, CRMP1, EIF4H, SFPQ, MAP1LC3B, FECH, CNTNAP1, YARS1, SNCA, AKAP8L, TNIK, POLR2A, CMPK1, TNRC6B, CLU, AGRN, STIM1, ADD3, COASY, HOMER3, TOMM70, PRRT2, PSMC2, CKAP4, COL4A5, STMN1, AP1G1, PLPP3, SEC31A, RPS11, ERP29, RPS3A, BAG4, ATP6V1C1, SNTA1, CDKL5, FXYD6, MYO5A, HOOK3, CWC15, ATP5IF1, SEPTIN5, ANP32A, RABL6, SCHIP1, TPM4, HSPA4L, RNF25, ALDH5A1, RPH3A, ATP5PF, AGAP1, NOP56, PRRT3, CHERP, KCNAB2, G3BP1, PPP2R1A, FAM8A1, DCTN1, TCEA1, RPRD2, STXBP1, NSF, ADO, CAMK1D
